Paper: PMC5568932
Gene lists read by software from the paper's tables and supplementary files (Rummagene). Names were converted to human gene symbols, whatever the organism studied; row order is not kept.

Column: NIHMS863512-supplement-1.docx-0-European_Ancestry_3
Caption: significant p-value. In total, 14 SNPs other than our top GWA findings were selected (**Supplementary Table 1**)
Genes (12): ADH1B, ANKRD36, AUTS2, CCDC63, DDC, GCKR, HECTD4, KLB, MYL2, OAS3, SERPINC1, SGO1

Column: nihms863512.nxml--Unnamed_3
Caption: meta-analysis with drinks/week (beta=−0.034, Bonferroni-corrected p=2.86 × 10−6 and beta=−0.035, p=1.64 × 10−6, respectively) (**Table 3**)  Results in our GERA cohort of SNPs previously associated with alcohol consumption and related phenotypes at genome-wide level significance (p<5×10−8)GeneSERPINC1GCKRSGOL1KLBDDCAUTS2CCDC63Baik et al. 2011LOC100507053ADH1B
Genes (8): ADH1B, AUTS2, CCDC63, DDC, GCKR, KLB, SERPINC1, SGO1
